Paper: PMC11869717
Gene lists read by software from the paper's tables and supplementary files (Rummagene). Names were converted to human gene symbols, whatever the organism studied; row order is not kept.

Column: 12890_2025_Article_3555.nxml-Table_3-Gene_symbol
Genes (13): ALOX15, FTMT, FTH1, BBC3, TF, CDO1, EPRS1, NOX3, TXNRD1, SLC39A8, STEAP3, CP, LPCAT3

Column: 12890_2025_Article_3555.nxml-Table_4-Gene
Genes (7): FTH1, NOX3, BBC3, CP, SLC39A8, TF, EPRS1
